Paper: PMC9161645
Source: Rummagene, which extracts columns of genes from supplementary tables. Genes are given as human symbols even where the study used another organism, and not in the table's order.

Column: zrac072_supplementary_data.docx-0-Table_S1_Proteins_n_92_included_in_the_Olink_Proteomics_inflammation_panel
Caption: **Table S1**  Click here for additional data file
Genes (15): ARTN CD40 CD5 CDCP1 CSF1 CST5 CX3CL1 CXCL1 CXCL11 IL18 LIF LIFR SULT1A1 TNFSF11 TNFSF14

Column: zrac072_supplementary_data.docx-0-Table_S1_Proteins_n_92_included_in_the_Olink_Proteomics_inflammation_panel_1
Caption: **Table S1**  Click here for additional data file
Genes (16): CCL11 CCL20 CCL23 CCL25 CXCL10 CXCL5 CXCL9 GDNF IL10RB IL13 IL17A IL2 IL4 KITLG LTA S100A12

Column: zrac072_supplementary_data.docx-0-Table_S1_Proteins_n_92_included_in_the_Olink_Proteomics_inflammation_panel_2
Caption: **Table S1**  Click here for additional data file
Genes (14): ADA CCL13 CCL2 CCL28 CCL7 CD6 CXCL6 FGF19 IL20RA NGF OSM TNF TNFRSF11B TNFSF12

Column: zrac072_supplementary_data.docx-0-Table_S1_Proteins_n_92_included_in_the_Olink_Proteomics_inflammation_panel_3
Caption: **Table S1**  Click here for additional data file
Genes (17): CCL19 CCL4 CCL8 CD274 CD8A IFNG IL10 IL10RA IL12B IL17C IL5 IL7 NTF3 SIRT2 TGFA TNFSF10 VEGFA

Column: zrac072_supplementary_data.docx-0-Protein_Abbreviation
Caption: **Table S1**  Click here for additional data file
Genes (14): AXIN1 CCL3 CD244 CXCL8 DNER HGF IL2RB IL33 IL6 MMP10 NRTN SLAMF1 TNFRSF9 TSLP
